Paper: PMC11018230
Source: Rummagene, which extracts columns of genes from supplementary tables. Genes are given as human symbols even where the study used another organism, and not in the table's order.

Column: medi-103-e37740-s003.xlsx-Sheet1-The_potential_drug_targets_of_ATR-PR_couplet_medicinals
Genes (443): HCAR2, PIK3CD, PTPN6, GCK, CLK1, ABCG2, HSP90B1, PDE3B, MMP13, TBXAS1, CCND3, MTTP, ANPEP, SIRT1, PTGES, CDK2, PSMD3, TTK, HAS2, ADORA2A, ICAM1, STS, CCR5, CA3, PIK3CG, PLAA, MST1R, ABL1, THTPA, HDAC1, ADORA1, HMOX1, NR1I2, NCOR2, PARP1, HDAC5, NR1D1, VKORC1, PDE5A, PIK3CA, NCOA2, ITFG2, PIK3R1, AKR1B1, KDM4E, DHCR7, BRD4, MAP3K14, MGLL, PTPN1, TERT, HDAC4, HDAC10, BCL2, HDAC3, SEC14L4, SELE, TAOK2, SLC6A2, UGT2B7, HSD17B2, GSTP1, CHEK1, TUBB1, MCHR1, ALOX12, CYP19A1, OPRM1, HTR2C, PDE3A, CNR1, PLK1, HDAC6, CA9, AKR1C1, NR1H3, PPARD, ALPL, GCGR, GLO1, SLC26A6, PGR, BACE1, ABCC1, PDE10A, PTGS2, CHRM5, TNKS2, MAPT, FLT1, TNFSF15, PRKCB, PRKCH, CCNA2, ALOX15, PRSS1, GABRG2, AKR1A1, PIK3CB, PDE4A, LNPEP, MMP12, NOX4, KCNA5, SHH, CDC25A, TYR, DRD2, NPC1L1, PTGER2, G6PD, APEX1, HSD17B1, PPARA, NR1I3, GRM2, CRYZ, ALPG, LTA4H, ESRRA, FGFR1, SCN9A, CDK1, ALOX5AP, CSNK2A1, RPS6KA1, CCND1, EGFR, DBF4, GPR18, GABRB2, GHSR, MAPK3, TYK2, AKR1C2, AMY1A, BACE2, PIM1, ADA, CHRM2, CDK5R1, SLC22A12, POLB, CCNB2, ADORA3, TSHR, HSP90AA1, CDK5, CDK9, TNKS, PRKCE, CD38, CYP24A1, JAK3, VEGFA, JAK2, PDE4D, FNTA, CHRM1, AKR1C3, TOP2B, HSD11B1, CDK6, AKR1B10, ERN1, VCP, PPP3CA, TAB1, PLA2G1B, CFD, GPR119, HMGCR, GPR35, PTAFR, ADRB2, DHFR, MMP2, CES2, MPG, TNK2, ESR1, PDE4B, OPRD1, ITK, BMP1, SQLE, ADORA2B, MDM4, LYPLA2, HSP90AB1, MAP3K7, PIK3C2G, ADRA1B, NCOR1, CCNE2, APP, DPP4, RXRA, SLC6A4, MYLK, PTPN2, PTGER1, EP300, PFKFB3, FABP5, STAT1, MDM2, SLC6A3, EPHB2, CXCR1, BRPF1, FLT3, NAE1, GSK3A, RPS6KA2, FAAH, AVPR1A, MAOA, AHR, SEC14L6, PGGT1B, MAPK1, AGTR2, PTGS1, HTR6, PTPRF, ADRA2B, MTOR, RORC, SREBF2, PPARG, NR3C2, SCARB1, NR1H2, CCR1, INSR, SLC9A1, JUN, PYGM, FASN, MAPK9, GABRA3, CASP3, SIRT3, CA7, FDFT1, CDK4, ALK, PRKCD, LYPLA1, CSNK1G1, NQO1, ARG1, CA14, SLC35F3, TOP2A, CCND2, MET, PRF1, CYP1A1, MAPK8, IMPDH2, NEK2, AHSA1, GABRB3, MME, DIO1, TACR1, DRD4, MMP3, PDK1, FABP1, EGLN1, PPP2CA, ACP3, CCR4, HTR2B, CCNH, HDAC11, ROCK2, PTGER3, GRK6, TBXA2R, BCHE, VCAM1, CCNB3, ERBB2, CA4, HIPK4, OPRL1, MMP1, CHRM4, MMP9, MAP2, ACHE, EDNRA, RORA, SEC14L2, GRM4, F3, AURKB, OPRK1, KCNH2, CYP51A1, CA5A, CCNE1, SIGMAR1, PDE4C, CDK7, RET, MMP14, CA2, NPY5R, AGTR1, EZR, CAMK2B, PRKCQ, WEE1, MAP2K1, CA6, SIRT2, ADRA1D, HSD11B2, PGF, ESRRB, PTK2, GSK3B, SOAT2, F11, MPO, JAK1, MTNR1B, COMT, MAP3K5, CACNA1G, MCL1, CD81, CYP3A4, TKTL1, LRRK2, SLC19A2, NR3C1, AXL, CYP2C19, AR, HIF1A, ADAM17, HDAC9, AVPR2, CHRM3, P2RY1, XDH, DGUOK, CYP17A1, TPK1, AKT1, MMP8, CFTR, NEK6, MMP7, GABRA1, BCL2L1, RELA, MAPKAPK2, IKBKB, CDC25B, SEC14L3, F7, FNTB, GABRA5, AKR1C4, ATP12A, PPP2CB, EZH2, PRKCG, ACP1, TTR, MAPK14, NOS2, TAOK1, S100P, F2, PRKCA, SRC, SLC19A3, PREP, PDXK, SOAT1, TOP1, CRHR1, ABCB1, ADRA2C, HDAC8, SLPI, CYP1B1, KDR, BAX, DGKA, HDAC2, PYGL, CASP7, GSTM2, MTNR1A, CA13, PTPRS, FABP3, NUAK1, DAPK1, SLC5A2, ESR2, CCNB1, PAWR, GPR84, CDC7, GRK7, FFAR1, KCNMA1, TRIM24, SCN5A, CNR2, PDE7A, SHBG, CYP1A2, CA12, PTPN11, IGF1R, SLC2A4, FABP4, SCD, GSTM1, SYK, GLRA1, VDR, ROCK1, FCER2, PKN1, GPR55, CA1, SERPINA6, TEK, CCNT1, HDAC7, ALOX5

Column: medi-103-e37740-s004.xlsx-NCBI-APP
Genes (482): NGFR, RELA, ECE1, RANBP9, NCSTN, SLC24A4, PON2, TRPM7, EIF2AK2, PTGDS, SLC1A2, DAPK1, HTR2A, SYP, ATF4, MEOX2, SYPL2, IGFBP3, TP53, NDRG2, OLR1, GRK2, PCMT1, PLCG2, TPPP, IL33, WEE1, CALCA, GRIA3, RHBDF2, APOB, NRXN3, VIP, GLS, ANK1, SEZ6, SORL1, PCNX1, PDK1, SP1, STH, AHSA1, NAAA, GAB2, CHRFAM7A, JCAD, ABCB1, ANG, ARHGAP45, CFH, TREM2, ASPM, CDH2, FTO, MTHFR, RAB6A, DBH, DYRK1A, MMP9, UBQLN1, TNMD, CD36, CST3, SORBS2, HOOK3, LDLR, HTR4, APOM, NECTIN2, SIRT1, SNX25, BIN1, E2F1, NME2, MAPK10, SNCB, CAPN1, TGFB1, CD40, THBS1, CRP, APEX1, GSTT1, TLR2, PRNP, GART, BECN1, ATF2, SYNJ1, MSRA, APCS, MAOB, RTN4, SLC2A14, HPSE2, TNF, CA2, NFKB1, APOA1, VDR, FASLG, NOS3, TOMM40, GRIN2B, APBA1, JAM2, CCL2, LAMA1, APOC1, CREB1, ACE, KCNC4, HTRA2, SCO2, GDNF, CHI3L1, IDE, EOMES, ADAM17, SLC2A2, LRRTM3, USF1, AHI1, NEFM, SREK1, NR1H2, PCDH11X, ATP2B1, NCAPH2, HACD1, GABRG1, HMGCR, COL18A1, MSRB3, DHCR24, MTRR, MMP2, SREK1IP1, VIM, PZP, RAB27A, GSTM1, COL25A1, HMCES, CYP46A1, DLST, RHBDD1, CNTNAP2, PDIA2, TRAF2, DNMT3B, ZNF224, HLA-DRB5, SLC8A1, SNCA, IL9, SRPK2, NTRK1, LEP, BST1, PRDX2, HSD17B10, IGF1, VSNL1, LSR, CX3CL1, EEF2, ATP7B, ATXN7L1, AIFM1, ALPL, PSENEN, EEF2K, IL6, NSUN4, PON3, TTR, RAB4A, IPMK, TIMP1, C9orf72, ESR1, CTNNA3, NPPB, NQO1, ADAM9, AQP1, PSEN1, ABCA1, LMOD3, CNR1, RCAN1, PTGS2, GSAP, GRIA2, S100A9, GAPDH, LEPR, DPYSL2, SPON1, CDON, SLC2A1, DAB1, CAV1, LPL, SORCS1, MAP2K1, CELF2, SIRT5, PADI2, CDK5RAP2, IL1B, FBLN1, VCP, MS4A6A, CR1, MS4A4A, SERPINA3, B3GALT4, MAPK14, GPHN, CXCR3, CNP, ACHE, DNM2, TPI1, TNFSF10, PINK1, MCL1, CYP2D6, SLC1A1, LRP1, PRDX1, PTPA, BACE1, VCAM1, BLMH, RPS3A, PAK1, GRIA1, NRG3, PTGR3, AGTR2, CDK11B, APOA4, SLC6A4, CDK5R2, HNRNPA1, WWC1, GAS7, SLC4A1AP, MPO, TAC1, NTF3, ABCA7, DRD3, NEFL, CPAP, SELP, PSEN2, PTGES3, HMOX1, ENO1, CAMK2A, STUB1, CYP2J2, SNRNP70, SERPINA1, ADAM10, CCR2, CRTC1, CTSD, CALHM1, PTGES2, CDK1, NR1H3, PLA2G7, HLA-A, IAPP, NME1, PPBP, SLC39A6, DDIT4, RTN4R, MAPKAPK2, NRGN, SCFD1, SIRT2, NEFH, CHAT, SIRT3, ABCG4, DIO2, S100A8, ARC, FAS, IFNG, ABCC9, IL10, MTOR, CD33, CASP6, EPOR, CERT1, CETP, EIF2S1, PICALM, SNX1, UGCG, AOC3, CNR2, MICA, AHSG, NR3C1, MTR, NRG1, CLU, GRIN3B, GSK3B, PDLIM3, GABRG3, DNMBP, CHMP2B, QPCT, NTRK2, FYN, LPA, GBA1, MAPT, GABRG2, CNTN5, MICB, NUMB, BCL2L2, AQP4, PLAU, DOCK3, TFCP2, EPG5, BMAL1, SLC6A3, MSI1, APOE, CDK5R1, GNAQ, MTHFD1L, NEUROD6, GSTP1, EIF4EBP1, BMAL2, GABBR1, TARDBP, PIN1, PPP2R2B, IL1A, A2M, AGER, PLD3, PLK2, ANGPT4, ITM2B, SOD1, CBS, IRAK2, GAL, PPARGC1A, AZU1, ABI3, CASR, GRN, PTPN5, CAMK1, THRA, CALHM3, RNF6, PLA2G3, IGF2R, DEFA1, TRIML2, STXBP1, CALHM2, GRIN2A, TRPC6, TMED10, APOC3, ADIPOQ, UCHL1, TRH, LRP8, CFLAR, UNC5C, APH1A, HOMER2, CXCL8, LMF2, STK24, GSTM3, BRCA1, FRMD6, DRD5, SPPL2B, MPZL1, COMT, CD14, LUZP2, BDNF, ABCA2, MCPH1, ATP2C1, GSTO1, EGR1, MRE11, PCSK9, TDO2, PPARG, IRAK1, IL17A, MME, CALM1, AKAP9, LRRK2, S100B, ATP6V1H, APLP2, POLN, SQSTM1, CYP19A1, RAB29, LAMC1, ERBB4, RAB7A, DNM1L, NLRP1, KEAP1, ABCG2, KALRN, SLC19A1, NGB, APOD, BLVRA, RELN, MAPK8, LGMN, RPS6KB1, GMFB, CHRNA7, PON1, RYR3, NGF, PRKACA, DEFB4A, CLSTN3, PRDX3, PLXNA4, PAWR, TLR4, SERPINI1, BMP4, PRKN, IL23R, BCHE, GOLM1, ABCC4, CDK5, ESR2, TFAM, HDAC6, PLA2G4A, GNRH1, APBB2, SSTR4, GOLGA4, NRDC, CACNB2, TNFRSF1A, HFE, DISC1, TNFRSF1B, VEGFA, YWHAZ, CTSB, TMEM106B

Column: medi-103-e37740-s004.xlsx-genecards-APP
Genes (1023): NPPB, BAP1, TMEM106B, CALM1, GARS1, DRD4, TCF4, ERN1, GAD2, IFNGR1, CX3CL1, CD68, GDNF, TNF, MECP2, LRSAM1, NLRP1, RB1, ABCA1, ALDH2, SLC1A2, POMC, DNMBP, NR1H4, KITLG, CDK4, MMP2, TLR5, BCL2, LTA, CDKN1A, GRIA3, FOXO1, DNAJC13, APPL1, EGFR, PSEN1, LRP8, DLST, HRH2, GLS, TTN, CCK, RPS6KB1, NQO2, CLN3, MPZ, BAD, FRMD4A, CHRM2, PLAT, IL6, CHCHD2, SNCB, PVALB, HSPD1, CCL11, DMD, ADRB3, ADM, CNR2, AGRN, CTSB, CASR, NT5C2, COL25A1, FGFR1, KLK6, IL1R2, MASP2, FYN, LEPR, UBQLN1, CHGA, APOD, PITRM1, VPS13C, CALML5, CFAP410, CAV1, PTEN, APOA5, MME, SPHK2, FGA, CALCA, DNM1L, SIGMAR1, CYCS, MAOA, HMGCR, SPTAN1, CDH23, MET, PTGS2, DHCR24, WWOX, APOB, CD46, NAT2, ADNP, JCAD, DCTN1, PTCH1, TFRC, GRIN2A, MBP, MAOB, UGT1A1, SMPD1, IL2RA, HFE, CREBBP, DKK3, NCF2, SEMA3A, THBS4, PLCB1, QPCT, GABRB3, FN1, HLA-G, CHRNA7, ATP13A2, RAB7A, TP63, RELN, NF1, KCNJ11, C4B, HSPA8, ESR1, COX6C, TYROBP, GYS1, ATP5F1C, DYNC1H1, C9orf72, PRTN3, TERT, OPRM1, SOX10, IL7, JPH3, ETV6, AQP4, PLA2G2A, LRP1, GRN, GLUD1, OGDH, CHKB, CAPN1, A2M, APOL1, TACR3, HLA-B, IGF2R, NOTCH1, TGM2, MYC, CR1, NDRG2, PLAU, AFP, TLR3, GRIK2, CRH, ALOX5, CASP2, UBB, XDH, CYP46A1, MC4R, SLC5A7, PSAP, MALRD1, PEBP1, VHL, MEGF10, NPPA, SHANK2, SPP1, DLD, SLC17A5, TECPR2, MROH8, HNRNPA1, CALR, F5, FCGR2A, GNAQ, UQCRC1, LRPAP1, AGTR1, SAG, PLA2G3, APOC3, TGFBR1, APH1B, AATF, GNPTAB, HTT, SOX2, HTRA2, GJB1, MT-ND1, FABP3, HGF, KCNA2, MIF, PZP, IFIH1, OGT, GPC1, TSPO, COG2, BMP4, MELTF, MARK4, SELP, PML, CTNNA3, ABCA4, TSC1, HSP90AA1, TREM2, CCN2, CYP2D6, TAC1, CD27, GSTT1, CHRM1, CDKN2A, ABCA2, FOLH1, NDUFS4, GRM1, DPYSL2, TNFRSF21, ATP2A2, RETREG1, CDK1, TPH2, IL10, UBQLN2, SLC6A9, IL23R, UBE2L3, CYP19A1, PSMB8, ADIPOQ, HEXB, CASP3, CFTR, GALC, DLG1, MAP3K5, CYP3A4, PINK1, COL4A1, PRKCD, OLR1, SNAP91, VLDLR, GRB2, OXT, CYP17A1, TTBK1, BMP6, CETP, HLA-DQB1, NR3C1, SPAST, GRIA1, ITM2B, CLN5, PPARGC1A, CRPPA, HSPA1A, STMN2, PIK3CA, COL1A1, REST, CFH, PRKCSH, MEFV, HAMP, LEP, CCR6, HTR3A, IL17A, CXCL10, ITPR1, PDGFB, GATA1, SV2A, LPA, DDC, SOD2, ZAP70, INS, CDK5R1, VIM, UNC5C, IL2, FPR2, MAPK1, FKBP5, CDC42, MOG, RHOA, PLA2G6, DKK1, SYNJ1, HSPA9, KANSL1, RAF1, CDK5RAP2, IL1RN, CCR1, SFTPC, GSAP, CASP7, KLK8, FGFR2, CST3, NAGA, MAPK8, CNR1, PLD3, ABL1, TOMM40, ADORA2A, PAX2, GRIN2C, MAPK10, CALHM1, RBFOX3, HTRA1, FGF2, DRD3, RBPJ, MYD88, HLA-A, MCL1, RCAN1, ATXN2, MTNR1A, DRD2, TOR1A, FLG, BMP2, CCND1, NOTCH2, ACHE, APBB2, SLC2A1, HBA1, EDNRB, VPS26A, APBA3, GAL, EDNRA, GLB1, DAO, STUB1, CALML3, CAMK2G, ACAN, THBD, NAGLU, BACE2, CYBA, F12, EIF2S1, PSEN2, HSPB8, RPS27A, CALM3, KCNN4, KRT14, NR4A2, COL17A1, HLA-DQA1, NDUFS2, BACE1, DNAJC6, BLOC1S3, MED12, XRCC1, TPH1, VSNL1, CYB5A, CSF3, GABRA1, INA, CCR5, SLC6A2, F11, LRP2, CAST, TFCP2, CHAT, JAG1, NRTN, CASP1, ICAM1, AKT1, CSF2, AIF1, ADAM10, VIP, COL4A4, F2, DES, EGR1, IDO1, TNNT2, CCL5, PCDH11X, GFPT1, PTGIS, TARDBP, DYRK1A, NDUFV2, SYN2, GSTP1, MARK1, PRKN, ERBB4, HSPA5, PRKCZ, SLC11A2, EPOR, CH25H, APH1A, CACNA1A, RYR3, TNFSF11, PITX3, NDRG1, COLEC12, GSN, CDKN2B, GPX1, CHMP2B, ATP5PO, SLC6A4, GNAS, JUN, BRAF, PNPLA3, MDM2, NOS2, HNRNPA2B1, GPHN, CD28, GRIA2, SLC18A3, AZIN2, NTRK2, COL6A1, TH, FAS, ATP7B, IGF2, PICALM, DTNBP1, NPEPPS, RTN3, STX1A, APBB3, GPR3, NTRK1, TNFRSF1B, PRND, SCARB2, NEFH, RNF146, LDHA, S100B, HINT1, CYP2E1, FMR1, FGFR3, GNRH1, FASLG, IGF1R, XPNPEP3, MT3, CX3CR1, LMX1B, NTS, MAPK14, ATP7A, SPTLC1, GFAP, NFE2L2, RAB11A, GPT, TLR9, CDKN1B, LIPC, SERPINA3, CSTB, MEOX2, ARVCF, CD55, TRPM7, CXCL12, MSR1, DCHS2, SNCAIP, BAX, PHYH, RALGPS2, GAP43, WT1, EXOC3L2, TCF7L2, FLOT1, NTF3, HTR1A, NPC1, FUS, LRAT, TPO, BLVRB, CDH1, SRC, VDR, TREX1, ITGAM, IL1R1, SREK1IP1, VDAC1, LCAT, LRRK2, CYP27A1, HMOX2, SIRT1, DNM1, PSCA, CNTNAP2, MT-CYB, CLU, DAOA, GLP1R, G6PC1, FGF8, CASP9, TFAM, FBN1, GSTM1, ATM, SLC39A1, NRG1, CRP, C3, HNF4A, MAP1B, UCHL1, NOTCH3, GCG, APC, SLC30A6, ATG16L1, CD36, SOAT1, EDN1, CDK5, WASHC4, APOA1, CSF1R, BGLAP, APLP2, SMAD4, SAA1, ACTG1, PLA2G4A, NCF1, SCN1A, REN, TF, F7, PLP1, NRXN1, HDAC9, PPP3CA, GRK2, RUNX2, IRS1, PCSK1N, SMN1, GRIA4, KIF1B, TSHZ3, EDA, YWHAE, FGF23, H2AC18, GATA3, GAB2, SLC26A4, ARSA, DISC1, ADRB2, NFKBIA, TNNI3, ERCC2, MT-CO1, TNFRSF11A, GSTO1, RELA, GRIN1, COX6B1, GGT1, DNM2, ERBB3, HRAS, ECE1, PRNP, SLC1A1, PPP3R1, ESR2, TPP1, ERCC1, MS4A6A, KIAA1191, TNFRSF11B, GRM2, WASHC5, F13A1, GSR, GAD1, STAT3, NR3C2, F3, HP, HSPA4, ADA, PPARG, MMP1, DPP4, GCH1, TSC2, CAV3, APOE, LOX, PLA2G7, APBA2, NGFR, PDE4D, HTR2C, HSPG2, PREP, HIF1A, NTRK3, SHANK3, IL12B, S100A9, PLCB4, EPO, GLRX, FLT1, CHRNA4, PADI2, PCNT, APOC1, CRYAA, AGT, PON1, AOC3, CACNA1C, ASAH1, NOS1, RUNX1, SEPTIN1, TXN, SLC1A3, PRF1, COX4I1, IL1B, IGF1, RAB39B, NPY, ATXN1, FLNA, NAE1, MSH2, CASP6, SPG21, IAPP, B2M, STAT1, CREB1, ADAR, IFNG, ERBB2, SLC11A1, SERPINC1, HLA-DPB1, GNB3, FGF20, MMP3, FBXO7, SELE, MTRR, CSNK1D, RTN4R, ATP5F1A, EP300, CDKN3, NCKIPSD, ACE, MT-ND4, ACTA2, EGR2, SERPINA1, IL4, TNFAIP3, PFKM, PTPA, KRAS, MPO, CAT, APAF1, OGG1, ENPP1, TIMP1, APEX1, CALB1, VCAM1, CALM2, CAPN2, LTF, ABCB1, EIF4G1, JUP, CD33, KIDINS220, PTH, NHLRC1, TP53, LDLR, P2RX7, GRIN2B, PDCD1, KIF5A, TGFB2, MYOCD, STH, CP, KCNQ1, MAPK3, MAG, SDHD, PAX6, CASP8, CD14, BDNF, SMAD3, RAC2, TWIST1, TGFB1, NFKB1, CTNNB1, MMP9, MAZ, CACNB2, REG1A, SETX, NPC2, SORL1, NEU1, HADHA, ENG, GLUL, KCNIP3, STK11, KALRN, GIGYF2, CXCL8, GSS, PDYN, HTR6, TMEFF2, EIF2AK3, INSR, PRKCB, ATP5PF, IREB2, HLCS, PTPRC, PLTP, HMBS, PLG, KDR, TTR, CYBB, GP1BA, PON2, NLRP3, NQO1, ATP2C1, PRKCA, PAH, ITGB3, CD40LG, SLC22A5, CD40, PARP1, ITPR3, CHRNB2, ACTA1, BCHE, SLC6A3, LPL, HSD17B10, DYSF, SMARCA2, SST, PARK7, MT-ATP6, PCMT1, MBL2, RTN4, CIB1, BPTF, C4A, HLA-DRB1, NCSTN, HCRT, JAK2, GHRL, COQ2, MT-ND2, TUBA4A, DNMT1, PRL, SERPINI1, ASAH2B, MMP13, POLG, NTF4, CCL2, DLG4, C1QBP, NOD2, ADAM17, ACE2, CHM, CHRNA3, MTOR, MAPT, EPM2A, DOCK3, HPS4, CSF1, ATN1, MKS1, PRODH, TM2D1, SLC18A2, EGF, SYP, FTL, SPRY4, EIF2AK2, MFN2, ASPA, PTGS1, RET, PIK3R1, SNCG, ALB, IL6R, RETN, IL1A, IL21, NEFM, SCN8A, PDSS1, SNAP25, GSK3A, RAB5A, CCL3, DBN1, ATP5PD, MTHFR, DBH, PIN1, PDGFRA, TLR4, IFNA1, CRYAB, COMT, HTR2A, ABCA7, TYR, MAP2, RPGR, SP1, DDIT3, ATXN3, PSENEN, IL13, C1R, NGF, PEMT, DRD5, ENO2, HMOX1, IL12A, PECAM1, VCP, CD4, ATP2B3, DRD1, TMED10, SPR, HDAC4, RBP4, AHI1, GAA, ELANE, SORCS3, TGFBR2, VWF, LRP5, SNCA, OPTN, CNTF, NEFL, RYR1, AGER, SPTLC2, TLR2, G6PD, PKD1, GAPDH, VEGFA, MAP2K1, SYT1, TBP, NDUFS3, APLP1, MT-ND5, MT-CO2, GSK3B, CALB2, SLC2A3, GH1, MAPK8IP1, IDE, CTSD, HLA-DRA, ACAT1, TBK1, BLMH, PPARA, SQSTM1, APBA1, NDP, CYP2C19, STXBP1, CACNA1G, MTR, PDGFRB, BRCA1, SERPINE2, COL6A2, SERPINE1, NOS3, CHI3L1, HMGB1, PCSK9, LAMP1, HSPB1, CHCHD10, GBA1, DNMT3B, TNFRSF1A, BIN1, CBS, NRGN, COX5A, GRM5, SDHB, NCAM1, GJA1, RAB3A, JAK3, NOTCH4, DERL1, ATP5PB, EDN3, ACTC1, ALPL, MSX1, GABRG2, NPY4R, LIPA, SOD1, RD3, ELN, ANKS1B, KCNH2, PAFAH1B1, KCTD7, VPS35, ADAM19, SUMO1, CXCR4, LMNA, RYR2, FOS, AR, ADH1C, CLSTN1, IL18, APBB1

Column: medi-103-e37740-s004.xlsx-汇总-APP
Genes (1229): GSTP1, FYN, APBA2, C4B, CD46, ASAH2B, FGFR2, HLA-DQA1, COL6A2, CXCL12, VPS26A, APBB3, EOMES, REN, ABCC4, BMAL1, RELN, GSK3B, MT-ND1, DEFB4A, PAFAH1B1, CA2, BPTF, GLUL, WWOX, HSPB8, TARDBP, MAPKAPK2, ATP2B1, CYBB, ACTA2, IREB2, HLA-B, GSK3A, BACE2, EPG5, ABCA1, YWHAE, NCAPH2, ADNP, HSPA9, SREK1, MASP2, CD4, CASP6, GATA3, IL1B, PINK1, A2M, PON1, CALML5, CACNA1G, DNMT1, ARC, NRGN, ADAM17, HTT, AKT1, NTRK3, EDNRA, NDUFS3, POMC, GFPT1, ITPR1, RANBP9, CDK5R1, GRIN1, GJB1, NME2, CRH, BLMH, SYNJ1, PTGES3, BAP1, WWC1, BMP6, GRK2, MTHFR, PCSK9, FN1, MMP2, PLA2G2A, CHRNB2, MT-ND5, NECTIN2, ATP5F1A, PRND, GRIN3B, JAK2, SNAP25, LRRTM3, HNF4A, CCL5, CYP2C19, KCNC4, PPBP, PTGDS, ANKS1B, SST, NTF4, UBB, CASP8, KIAA1191, ANK1, GRM1, GAL, GFAP, DAO, AGER, MAP3K5, STAT3, CALML3, MBL2, NTRK1, NPC1, NGFR, LMOD3, ADIPOQ, SEZ6, AZIN2, PLXNA4, GOLM1, JUP, APOD, IGFBP3, FAS, ATN1, GAD1, ATP5PF, DCTN1, CRYAB, LAMC1, MRE11, DKK1, ERCC2, AGTR1, PITRM1, NSUN4, GSAP, NEFL, STK11, CASP3, SOD2, KCNA2, SHANK2, DLST, MYC, PDGFRA, IL12B, ESR2, GPC1, C4A, HOOK3, HP, ATP7A, MTR, COLEC12, IFIH1, TXN, NOD2, UBE2L3, CALR, TNFAIP3, VWF, NR3C2, CHRFAM7A, ATP5PB, PDCD1, AOC3, ETV6, ARVCF, THRA, GAB2, ATP5PD, NEFM, MT-ATP6, GATA1, SPRY4, SERPINA3, CNTF, DYSF, MSR1, SV2A, TSC2, CYP3A4, LPA, MPO, ABCA4, PLA2G4A, TACR3, CD33, CFTR, APEX1, TSPO, SORL1, KCNJ11, PRNP, GCH1, NOTCH2, HRH2, PLD3, PAX6, AHSA1, SYP, PSEN2, MT-CYB, UCHL1, AGRN, MSI1, IL7, H2AC18, HDAC9, FCGR2A, CASP9, CCR1, TCF7L2, LPL, CHCHD2, JCAD, IL1RN, SCO2, NRXN3, CDKN3, FOXO1, HOMER2, FLG, TNMD, EIF2S1, TRPM7, PDK1, APOM, ZNF224, APCS, PAWR, CD40, LCAT, HMGB1, TERT, FLOT1, SPON1, SLC2A14, ENPP1, MME, APBB1, HADHA, CYP2E1, ESR1, DERL1, RYR2, NFKBIA, HSPB1, IDE, AZU1, SLC4A1AP, FGF8, MYD88, PLCG2, FGA, CALB2, TNFSF11, NDRG2, BACE1, WASHC5, APBB2, SLC11A2, CALHM1, HCRT, RAF1, TGFBR2, CRPPA, ABCA7, CALHM2, REG1A, BAX, RNF146, XPNPEP3, POLG, PECAM1, GLUD1, PPP3R1, GJA1, IGF2, MT-CO2, SLC11A1, IL1A, ERBB4, GAP43, PKD1, SLC18A2, CELF2, MSRB3, CDH23, SLC26A4, GSTM1, TRAF2, MMP9, UBQLN2, MAP2, BDNF, CDKN2A, NQO1, CCL2, RAB3A, PRKN, SPHK2, ABCA2, MDM2, PDGFRB, JAG1, LRSAM1, LMF2, CTSD, TLR5, SAA1, RET, AR, RCAN1, ASPA, F2, KCNIP3, GSN, EDN1, COL1A1, HTR2C, NCF2, CFH, NOS2, GRIA2, FBLN1, SPR, IFNA1, KCTD7, SDHD, SMN1, MSH2, BMP2, SLC2A3, SDHB, APOL1, CDH1, MCPH1, MAPK14, B3GALT4, CAMK2G, PTGIS, TBK1, CREB1, VLDLR, EEF2, NRXN1, NR1H4, TREM2, NDP, CSF2, ATF4, WASHC4, CALM3, EDA, AFP, GRIN2A, SLC19A1, ATP2A2, ACHE, HINT1, BGLAP, CACNB2, PML, GRB2, PTPN5, ERBB3, DRD5, GSTM3, CCR2, ZAP70, PON2, SIRT5, SOX2, EGR2, CAV3, TMEFF2, CLN3, RHOA, DBN1, PTPA, RNF6, GRIK2, JAK3, GSR, STUB1, DEFA1, TP53, HMOX1, ALOX5, HSPA5, KDR, TOMM40, HFE, HTRA1, IL9, ERCC1, SLC2A1, IPMK, SOAT1, PPARGC1A, TSHZ3, RBP4, GRIN2C, TF, MOG, PRTN3, SLC1A3, MC4R, PAH, HPS4, CYCS, INS, MSX1, TPP1, MSRA, DRD4, NRG1, ABCB1, TECPR2, CD28, LRP2, IL23R, DDIT4, NDRG1, BLVRB, HRAS, GSTO1, CLU, KITLG, HSD17B10, RPS6KB1, APC, CD55, VIM, EPM2A, HNRNPA2B1, MT-ND2, IAPP, SLC6A3, SPTLC2, SNX25, GART, SPP1, PPARA, RPGR, ADH1C, CRYAA, NR3C1, HDAC4, LIPC, SYN2, HGF, NOS1, S100A9, DNM1, NLRP1, DCHS2, MAG, HMOX2, SLC39A6, TNNT2, HBA1, MAP2K1, CCR5, CDC42, CHAT, PDIA2, NCKIPSD, SORBS2, GAS7, LIPA, RAC2, MTRR, IL4, HDAC6, CXCL8, FGF2, FRMD6, XRCC1, TMEM106B, PSMB8, COG2, PCSK1N, CNTN5, GAD2, CD68, MAPT, SYT1, GRM2, ELN, DAOA, LMX1B, SNCG, GGT1, RAB6A, CHRNA3, CYP2J2, SRC, TYR, NRG3, NDUFV2, CAV1, SERPINC1, ACAN, ATP2B3, GABBR1, CRTC1, HIF1A, SOD1, OGDH, RALGPS2, NDUFS4, NPY, NCF1, IL21, ANG, HLA-A, CACNA1A, ABCG4, KIF5A, DIO2, C1QBP, MBP, CSF1, SFTPC, GPX1, CAMK1, COL4A1, NCSTN, APH1B, HNRNPA1, SNCAIP, CRP, RTN4, TLR9, PLK2, RAB39B, RAB11A, HLA-DRB1, CSF3, CHI3L1, PRKCD, FLT1, GABRB3, GDNF, DAPK1, EPOR, IFNGR1, KCNH2, GRIA1, CCR6, FLNA, CDK5RAP2, TLR3, FABP3, VHL, ADAM9, GAA, SLC18A3, HEXB, IL18, FBN1, GYS1, CALB1, IL17A, COL6A1, TWIST1, KCNN4, CR1, SCN8A, IL6, CDKN1A, CNP, SCN1A, NEU1, COX6B1, CD36, OGT, COL4A4, DYRK1A, PARP1, TPH1, CASP1, CNTNAP2, RELA, PRKCA, PTGS2, APLP1, SLC6A4, F11, SERPINE2, CHKB, KANSL1, FASLG, TNFRSF21, S100A8, ATXN7L1, SNRNP70, ACE, MTOR, USF1, TGFB2, BAD, BCL2, HMGCR, MTHFD1L, CCL11, PVALB, TPO, GBA1, REST, PRKCSH, PPP2R2B, DBH, HTR3A, STX1A, GAPDH, ATM, BLVRA, PSENEN, CASR, GALC, DDIT3, CSTB, ERN1, ADRB3, MARK1, F7, F12, VIP, ITPR3, CASP2, EIF2AK2, CAPN1, KALRN, RAB4A, SLC22A5, HLA-DRB5, TP63, GARS1, IL33, PTGR3, ATXN1, MAP1B, IL1R1, CLSTN1, VPS35, RBPJ, DTNBP1, MECP2, MYOCD, DES, VPS13C, TRIML2, FGF20, QPCT, LRRK2, HLA-DRA, RBFOX3, OLR1, ACTG1, TREX1, OPRM1, GNB3, GPR3, HSPA4, FTL, PSCA, IGF2R, PIK3R1, CALHM3, MICB, HTR4, NOTCH1, CASP7, PAX2, HPSE2, AIF1, ACTA1, TBP, CD14, EDN3, MTNR1A, CALCA, CX3CL1, SERPINE1, MMP3, TPPP, FGF23, SPTLC1, ADAR, DNAJC13, HSPD1, MKS1, RHBDD1, BCHE, HLCS, CNR1, ENO2, HACD1, SCFD1, DNM1L, CDK4, IL6R, TNFRSF11B, EIF4EBP1, PTEN, MEFV, VDAC1, PSAP, TNFRSF1B, TSC1, XDH, SEPTIN1, SNCA, LTA, DPYSL2, TTR, SPPL2B, DNAJC6, HSP90AA1, APOB, KEAP1, SRPK2, FTO, SELE, LRAT, CP, NGB, AHI1, PAK1, CETP, MCL1, COL17A1, ABI3, MAPK3, MS4A6A, FGFR1, PRKCB, BLOC1S3, CAMK2A, DLG1, LAMP1, CD40LG, PCNX1, ATXN2, NAAA, PEMT, PFKM, UGCG, OGG1, ADRB2, DHCR24, SETX, PRDX1, HTR6, ICAM1, HLA-G, RPS27A, PZP, VEGFA, GHRL, UQCRC1, CYB5A, DNMT3B, SAG, NRDC, THBD, AQP4, AKAP9, BMP4, CHRM1, ATF2, BST1, ITM2B, ECE1, PNPLA3, GP1BA, APOE, MROH8, COMT, FMR1, NHLRC1, LDLR, CALM1, PLAU, ENG, NPPB, APOA5, MIF, PADI2, PRF1, HAMP, RD3, TM2D1, EDNRB, GRIA3, UBQLN1, ATP2C1, ATP5PO, IGF1, ATP13A2, PRL, SMAD3, PHYH, BMAL2, OXT, GSS, SLC6A2, KLK8, RYR1, AGT, GNRH1, G6PD, NTRK2, DKK3, IL1R2, ELANE, MAZ, PLA2G3, IL2, ADA, SYPL2, EPO, TCF4, CSF1R, NRTN, LRP8, PDYN, IRS1, FOS, GH1, LEPR, TPI1, PDE4D, CYP46A1, PRKACA, RUNX1, TUBA4A, PLA2G7, FKBP5, LSR, ATP7B, SORCS1, CTSB, CAST, APLP2, NEUROD6, TH, NOTCH4, CAT, GSTT1, FUS, CDK5, VDR, CST3, JUN, ASPM, PDGFB, MAPK1, MFN2, MAPK8, SREK1IP1, NUMB, TGFBR1, SEMA3A, RB1, KLK6, LUZP2, SNCB, JAM2, G6PC1, CHMP2B, NFKB1, COX4I1, NOS3, SLC1A1, APAF1, NEFH, BRCA1, SOX10, S100B, APOC1, CXCL10, GCG, HSPA8, CXCR3, PLG, COX5A, SCARB2, INSR, IL12A, TAC1, STH, CCN2, CYBA, CLN5, MMP1, MEOX2, TPH2, GABRG2, HTR2A, SLC30A6, VCP, CDKN1B, INA, KRAS, IL13, CFAP410, EEF2K, GMFB, DYNC1H1, ADORA2A, SP1, THBS4, CAPN2, CDKN2B, YWHAZ, DRD2, SHANK3, NAE1, CXCR4, ADAM10, ABCG2, PSEN1, COQ2, SIGMAR1, STMN2, TMED10, NGF, SLC24A4, DOCK3, ANGPT4, NOTCH3, RPS3A, CFLAR, RAB27A, CHRM2, MALRD1, IFNG, PEBP1, NR1H2, CBS, APPL1, EGF, TLR4, SQSTM1, HMBS, AHSG, TOR1A, CERT1, RAB5A, RTN4R, SIRT2, NCAM1, BCL2L2, FRMD4A, LOX, GNAS, NDUFS2, ALB, ALDH2, NF1, GNAQ, STXBP1, KIDINS220, ABL1, ARSA, CYP2D6, PLCB1, CNR2, HSPG2, SUMO1, ATP5F1C, GPT, B2M, DRD1, PTGS1, EIF2AK3, MED12, GABRG1, SIRT1, PTGES2, SPAST, PLP1, CCK, STAT1, CDK1, CIB1, CH25H, F5, SLC17A5, SNX1, NAGLU, NPY4R, MAPK10, LGMN, PTH, EIF4G1, SERPINI1, TFCP2, ACTC1, P2RX7, NLRP3, NME1, APBA1, EGFR, APBA3, C1R, AQP1, CHM, LRP5, MPZL1, SIRT3, SMAD4, SSTR4, IGF1R, COL25A1, UNC5C, DMD, PICALM, APOA4, PIN1, GLP1R, HLA-DPB1, GRN, HTR1A, EXOC3L2, COL18A1, F3, SNAP91, APH1A, NT5C2, MMP13, TFAM, IL10, MT-CO1, ENO1, PDSS1, F13A1, DAB1, MICA, GRIN2B, ERBB2, THBS1, BRAF, MT3, SLC39A1, UGT1A1, CD27, RAB29, CDK5R2, LRPAP1, MARK4, IRAK1, IDO1, IRAK2, ATP6V1H, RETN, ARHGAP45, GLB1, NAGA, TYROBP, DLD, PRDX3, PCMT1, CDON, SMARCA2, TTN, MELTF, NAT2, GRM5, TIMP1, DNM2, MS4A4A, LMNA, AGTR2, MPZ, C3, SERPINA1, FBXO7, CALM2, RTN3, TDO2, CHGA, FOLH1, ADM, HSPA1A, PRODH, GABRG3, SLC6A9, FGFR3, TRPC6, PREP, SELP, PTPRC, ALPL, AIFM1, TTBK1, GLRX, GOLGA4, C9orf72, MET, KRT14, NQO2, CDK11B, CTNNA3, GLS, COX6C, RAB7A, SPG21, CYP27A1, ITGAM, LTF, LRP1, NTF3, LDHA, CLSTN3, PON3, PRDX2, PLAT, CREBBP, STK24, FPR2, SLC5A7, SPTAN1, RETREG1, BIN1, DLG4, ACE2, VCAM1, PPARG, HMCES, NPC2, MT-ND4, GIGYF2, EGR1, TLR2, TGM2, SORCS3, NFE2L2, TNF, CDH2, CPAP, AATF, CHRNA7, VSNL1, TFRC, DPP4, TNFRSF11A, CSNK1D, NPPA, PDLIM3, TNFRSF1A, BECN1, KCNQ1, HTRA2, GABRA1, SMPD1, HLA-DQB1, ADAM19, MAOB, LAMA1, WT1, MEGF10, PPP3CA, DNMBP, CHCHD10, TNFSF10, NTS, DISC1, PLA2G6, ATXN3, PCDH11X, PIK3CA, PTCH1, PCNT, TRH, PRKCZ, SLC1A2, ASAH1, GNPTAB, CCND1, CYP17A1, E2F1, RHBDF2, ITGB3, DDC, PITX3, NPEPPS, RYR3, CTNNB1, WEE1, JPH3, ACAT1, MAPK8IP1, PARK7, DRD3, ABCC9, SLC8A1, CCL3, RUNX2, MAOA, CYP19A1, CACNA1C, OPTN, GRIA4, ATG16L1, CHRNA4, APOA1, GPHN, IL2RA, TNNI3, NR1H3, PLCB4, APOC3, SLC2A2, LEP, EP300, NR4A2, TGFB1, PLTP, POLN, CX3CR1, KIF1B

Column: medi-103-e37740-s004.xlsx-Sheet6-ADA
Genes (155): MPO, JUN, PPARA, CCR5, ALOX5, CHRM2, AR, BAX, FABP3, ADRB2, IGF1R, PPP3CA, F7, FGFR1, BACE1, ALPL, AGTR2, ERN1, PRKCA, VDR, OPRM1, APP, MAOA, PAWR, NAE1, BACE2, MAP2, PRF1, PTGS2, COMT, SIRT3, MET, NR3C1, VEGFA, KDR, PPARG, SIGMAR1, JAK2, MTNR1A, AHSA1, GSK3B, CDK5R1, NQO1, XDH, BCL2, MAPK14, CA2, CYP19A1, HDAC6, MDM2, HTR6, PREP, HMGCR, HMOX1, GABRG2, CCR1, SLC6A3, LRRK2, MAP3K5, SOAT1, STAT1, F11, MTOR, HIF1A, DRD2, PIK3R1, ESR1, MMP1, GABRA1, MMP9, ACHE, CASP3, ICAM1, ABCB1, PRKCD, MMP2, MMP3, F2, WEE1, TERT, MAP2K1, NR1H3, CNR2, SLC6A4, PARP1, MCL1, VCP, VCAM1, G6PD, GSTM1, MAPK1, MME, TTR, KCNH2, MAPT, CASP7, SELE, DPP4, SIRT2, GABRB3, NR1H2, HDAC9, F3, PIK3CA, EDNRA, CDK1, PDE4D, RET, CDK5, CYP2C19, SLC6A2, HDAC4, CNR1, ADORA2A, TYR, CFTR, ESR2, INSR, RELA, NOS2, AGTR1, CYP3A4, ABCG2, PTGS1, MMP13, BCHE, FLT1, CHRM1, ADAM17, CCND1, JAK3, PDK1, NR3C2, CACNA1G, MAPK3, ABL1, DAPK1, PRKCB, GSTP1, HTR2C, CDK4, ERBB2, HSP90AA1, SRC, DRD4, AKT1, APEX1, MAPK8, EP300, EGFR, GSK3A, MAPKAPK2, GRM2, SIRT1, CYP17A1
